Paper: PMC12167481
Gene lists read by software from the paper's tables and supplementary files (Rummagene). Names were converted to human gene symbols, whatever the organism studied; row order is not kept.

Column: mmc1.docx-1-Antibody_name
Genes (10): DDX4, RBX1, ATP5F1B, PLXNC1, SOX9, SEMA7A, UCHL1, MTCH2, TRIP12, ADIPOR1
